Paper: PMC8441142
Gene lists read by software from the paper's tables and supplementary files (Rummagene). Names were converted to human gene symbols, whatever the organism studied; row order is not kept.

Column: CTM2-11-e545-s001.xlsx-Table_S4-Table_S4_mRNAs_that_upregulated_in_ESCC_analyzed_from_GSE4402
Caption: expression in the GSE44021 dataset identified 635 mRNAs that were upregulated in ESCC (Table **S4**)  SUPPORTING INFORMATION  Click here for additional data file
Genes (471): ABCC5 ACTL6A ADAM12 ADAMDEC1 ADORA2B AGRN AHR AIM2 AKR1B1 AKR1C1 ALCAM ANO1 ANP32E APMAP APOBEC3B APOC1 APOE APOL1 ARPC1B ARTN ASPM ASPN ATAD2 ATP1B3 ATP6V1C1 AURKA AURKB BAMBI BASP1 BCAT1 BCL2A1 BGN BID BIRC5 BLM BORA BRCA1 BST2 BUB1 BUB1B C1QB C1S C3orf52 C6orf62 CALB1 CALU CBS CBX3 CCL18 CCL20 CCNA1 CCNA2 CCNB1 CCNB2 CCNE2 CD163 CDC20 CDC25B CDC45 CDC6 CDC7 CDCA3 CDH11 CDH3 CDK1 CDK14 CDK4 CDKN3 CEMIP CENPE CENPF CENPM CENPN CEP55 CHEK1 CHI3L1 CHST2 CKS1B CKS2 COL10A1 COL11A1 COL1A1 COL1A2 COL3A1 COL4A1 COL4A2 COL5A1 COL5A2 COL6A3 COL7A1 CST1 CST4 CTSC CTSK CTTN CXCL1 CXCL10 CXCL11 CXCL13 CXCL5 CXCL6 CXCL8 CXCL9 DBF4 DDX39A DDX60 DEPDC1 DHCR7 DHRS2 DLGAP5 DNA2 DNAH17 DNMT1 DNMT3B DPY19L4 DSCC1 DSG2 DTL E2F3 ECT2 EFNA1 ENAH ENO2 ENY2 EPB41L4B EPCAM EPYC ERVMER34-1 ETV5 EXO1 EZH2 FABP6 FADD FANCI FAP FAT1 FBN2 FBXO5 FCER1G FEN1 FIRRM FJX1 FN1 FOXG1 FOXL2 FOXM1 FSCN1 FST FUT8 FZD2 FZD6 GALNT6 GBP1 GCLM GEMIN2 GGH GINS1 GINS2 GLIPR1 GLS GMNN GOLM1 GPNMB GRB10 GREM1 GSDME GTSE1 GZMB HACD3 HERC5 HEY1 HJURP HLTF HMGA2 HMGB3 HMMR HOMER3 HOXA10 HOXB7 HOXC10 HOXC6 HOXD10 HOXD11 HPRT1 HSP90AA1 HSPBAP1 HSPD1 HSPE1 HSPH1 IDO1 IFI35 IFI44 IFI44L IFI6 IFIT1 IFITM1 IGF2BP2 IGF2BP3 IGFBP3 IL27RA INHBA IRS1 ISG15 ITGA6 ITPR3 JAG2 KCNS3 KDELR3 KHDC1L KIF11 KIF14 KIF15 KIF18A KIF18B KIF20A KIF23 KIF2C KIF4A KLHL7 KNTC1 KPNA2 KRT14 KRT8 KYNU LAMA3 LAMB1 LAMB3 LAMC2 LAMP3 LAPTM4B LBH LGALS1 LHX2 LMNB1 LOX LOXL2 LPCAT1 LRP12 LRP8 LRRC15 LRRC8D LSG1 LUM LY6E LY96 LYN MAD2L1 MAGEA1 MAGEA11 MAGEA12 MAGEA4 MAGEA6 MARCKSL1 MCM10 MCM2 MCM4 MCM5 MCM6 MCM7 MDK MELK MEST MET MFAP2 MFHAS1 MICB MINPP1 MKI67 MLF1 MMD MMP1 MMP10 MMP11 MMP12 MMP13 MMP2 MMP3 MMP7 MMP9 MRGBP MSH6 MTERF3 MTHFD2 MXRA5 MYBL2 MYO10 MYO1B MYO5A NCAPD2 NCAPG NCAPG2 NCAPH NCBP2 NDC1 NDC80 NEK2 NELL2 NEMP1 NETO2 NFE2L3 NID2 NOX4 NRCAM NRG1 NSD2 NTS NUAK1 NUP107 NUP155 NUP62CL NUSAP1 OAS2 OASL ODC1 OIP5 OLFML2B ORC6 P3H4 P4HA1 PAICS PANX1 PARP12 PBK PCLAF PCNA PDIA4 PDPN PFN2 PGF PLA2G7 PLAU PLAUR PLOD1 PLOD3 PLXNA1 PMEPA1 PNO1 POGLUT2 POLE2 POLQ POPDC3 POSTN PPAT PPFIA1 PRAME PRC1 PRKDC PRSS21 PRSS23 PSMB9 PTH2R PTHLH PTK7 PUS7 PXDN RAD51 RAD51AP1 RAD54B RAD54L RAI14 RARRES1 RBP1 RFC3 RFC4 RFC5 RNASEH2A RPL39L RPP25 RRM2 RSAD2 RSRC1 RTP4 RUNX3 RUVBL1 S100A8 SCG5 SEL1L3 SEMA3C SERPINE1 SERPINH1 SFRP4 SHCBP1 SHOX2 SINHCAF SLAMF8 SLC12A8 SLC16A1 SLC20A1 SLC25A32 SLC2A1 SLC38A6 SLC39A14 SLC39A6 SLC39A8 SLC6A8 SLC7A11 SLCO1B3 SMC2 SMYD3 SNAI2 SNAPC1 SNCAIP SNX10 SOAT1 SOCS1 SOX4 SPAG5 SPARC SPC25 SPOCK1 SPP1 STAT1 STC1 STC2 STIL STMN1 SULF1 TACC3 TAF1A TAP1 TBC1D31 TCF3 TDO2 TEAD4 TFRC TGFBI TGIF2 THBS1 THBS2 THY1 TIMELESS TIMP1 TIPIN TK1 TLR2 TMEM132A TMEM45A TMEM97 TNC TNFAIP6 TOP2A TOPBP1 TOR3A TP63 TPX2 TRAM2 TRIB2 TRIP13 TTK TUSC3 TWIST1 TXNRD1 TYMP TYMS U2SURP UBE2C UBE2S UCHL1 VCAM1 VCAN VOPP1 VRK1 WARS1 WDHD1 XCL1 YEATS2 ZIC1 ZNF107 ZNF281 ZWILCH ZWINT

Column: CTM2-11-e545-s004.xlsx-Table_S5-Unnamed_2; CTM2-11-e545-s004.xlsx-Table_S5-Unnamed_3
Caption: mRNAs containing potential binding sites of miR‐99a‐5p on its 3′ UTR (Figure 4A, Table **S3**)  SUPPORTING INFORMATION  Click here for additional data file
Genes (15): AP1AR BAZ2A CTDSPL FGFR3 FZD5 FZD8 HOXA1 HS3ST3B1 MTOR RAVER2 SLC44A1 SMARCA5 THAP2 TRIB2 ZZEF1
